Paper: PMC13811298
Source: Rummagene, which extracts columns of genes from supplementary tables. Genes are given as human symbols even where the study used another organism, and not in the table's order.

Column: mmc1.pdf-26-Unnamed_14; mmc2.pdf-82-Unnamed_14
Genes (5): FOSL1 SOX2 ANLN DAZAP1 FOXM1
